Source: Rummagene, which extracts columns of genes from supplementary tables. Genes are given as human symbols even where the study used another organism, and not in the table's order.

Genes (7): ATF4 IL6 HSP90B1 HSPA5 GAPDH XBP1 DDIT3
Column: 40104_2022_780_MOESM2_ESM.docx-0-Genes
Caption: reagents were purchased from Vazyme (Nanjing, Jiangsu, China). Total RNA from colon samples and Caco-**2**  Additional file 2: Table S2. Primer sequences for quantitative real-time PCR and real-time PCR analyses

Paper: PMC9635184
